Source: Rummagene, which extracts columns of genes from supplementary tables. Genes are given as human symbols even where the study used another organism, and not in the table's order.

Genes (5): GAPDH, GPR84, IL1B, IL6, TNF
Column: 41401_2023_1080_MOESM1_ESM.docx-0-Gene
Caption: thermal cycler (Agilent, Santa Clara, CA, USA). Primer sequences were provided in Supplementary Table **S1**  Supplementary Information

Paper: PMC10072043
